Paper: PMC5286488
Gene lists read by software from the paper's tables and supplementary files (Rummagene). Names were converted to human gene symbols, whatever the organism studied; row order is not kept.

Column: 2730472.f1.doc-0-Symbol
Caption: Table S1: Signal factors analyzed via the bead-based assay.Figure S1: The expression of VEGF and TGFβ3 in supernatant of 2D-MSCs/3D-MSCs and 661W-Sph-25k-MVs co-culture system
Genes (26): IL7 CCL2 CXCL10 IL5 IL6 VEGFA TNFSF10 IL6R IL18 CCL7 HGF IL9 CCL27 CCL5 IL2 IL15 LIF IL3 CXCL9 IL13 IL10 MIF IL4 IL17A CCL11 KITLG
